Gene lists read by software from the paper's tables and supplementary files (Rummagene). Names were converted to human gene symbols, whatever the organism studied; row order is not kept.

Genes (1639): A4GALT, AAAS, AARS2, ABCB9, ABCC1, ABCC10, ABHD14A, ABHD14A-ACY1, ABHD14B, ABHD15, ABHD2, ABHD4, ABI3, ABTB1, ACADVL, ACAN, ACAP1, ACBD4, ACIN1, ACKR5, ACO2, ACTA2, ACTR1A, ACY1, ACY3, ADAM11, ADAM17, ADAMTS13, ADAMTSL2, ADD1, ADD3, ADGRG6, ADIRF, ADORA3, ADRA1A, ADRA2A, ADRA2C, ADSS2, AEN, AFG1L, AFG3L2, AGBL3, AGBL4, AIFM3, AIG1, AIP, AJUBA, AK9, AKAP3, AKAP9, AKIRIN1, AKR1B1, AKR1B10, AKR1B15, AKT3, ALAS1, ALDH3B1, ALDH3B2, ALDOC, ALOX12, ALOX12B, ALOX15B, ALOXE3, AMHR2, AMIGO3, AMT, ANG, ANKIB1, ANKRD13B, ANKRD22, ANKRD52, ANKRD62, ANO4, ANPEP, AOPEP, AP1G2, AP3S2, APC, APEH, APEX1, APOB, APOF, APOLD1, ARFGAP3, ARHGAP27, ARHGEF15, ARHGEF38, ARHGEF40, ARIH2, ARL1, ARL17A, ARL17B, ARL3, ARL6IP4, ARMC2, ARMC3, ARMH3, ARPIN-AP3S2, AS3MT, ASAP2, ASAP3, ASB16, ASCL1, ASGR1, ASGR2, ATAD1, ATF7, ATOH8, ATP1B2, ATP1B3, ATP5F1B, ATP5MC1, ATP5MC2, ATP5MGL, ATP5MK, ATP5PB, ATP6V0A2, ATP6V1C2, ATR, ATRIP, ATXN7L3, AURKB, AVL9, B3GNT4, B4GALNT2, BACC1, BAP1, BAZ2A, BBIP1, BBS9, BCL2L14, BCL2L2, BCL2L2-PABPN1, BCL6B, BCL7A, BEST2, BFAR, BICRAL, BIK, BLMH, BLOC1S1, BLTP2, BMERB1, BMI1, BMP8A, BMP8B, BMPER, BMPR1A, BNIP3L, BORCS5, BORCS6, BORCS7, BPGM, BPNT2, BRD3, BRME1, BSN, C10orf95, C11orf24, C12orf42, C12orf56, C14orf119, C14orf93, C17orf100, C19orf53, C19orf67, C1GALT1, C1QA, C1QB, C1QC, C1QL1, C1orf162, C1orf185, C1orf74, C2orf68, C3orf62, C6orf58, CABP2, CABP4, CACFD1, CACNA1A, CALCOCO1, CALCOCO2, CALCR, CALD1, CALHM1, CALHM2, CALHM3, CALM2, CALR, CAMK1G, CAMKV, CAMP, CAND1, CAP1, CAPG, CAPN11, CAPZA1, CATSPERE, CBX1, CBX5, CC2D1A, CCDC116, CCDC126, CCDC134, CCDC42, CCDC43, CCDC50, CCDC51, CCDC62, CCDC71, CCDC92, CCNB1IP1, CCND2, CD164, CD300LG, CD63, CD68, CDC14B, CDC25A, CDC27, CDC42, CDC5L, CDCA2, CDH24, CDHR4, CDK2, CDK2AP1, CDK2AP2, CDK6, CDKN1B, CDKN2C, CEBPE, CEL, CELA3A, CELA3B, CELSR3, CENPM, CENPW, CEP170, CEP192, CEP20, CEP57L1, CEP76, CFAP43, CFAP58, CFAP97D1, CHADL, CHAF1B, CHCHD6, CHCHD7, CHD3, CHD6, CHKA, CHPT1, CHRNB1, CHST2, CIB1, CIDEA, CIMIP7, CITED4, CLDN1, CLDN14, CLDN16, CLDN18, CLDN7, CLEC10A, CLIP1, CMTM5, CNNM2, CNOT4, CNPY2, CNPY3, CNR2, CNTROB, COBL, COL17A1, COL28A1, COL5A1, COL7A1, COL9A2, COMMD3, COMMD3-BMI1, COPZ1, COPZ2, COQ10A, CORO1B, CORO6, COX20, CPD, CPM, CPSF3, CPT1A, CRACR2A, CREBL2, CRHR1, CRIP3, CRKL, CRTC3, CRYBA1, CS, CSAD, CSDC2, CTC1, CTDNEP1, CTTNBP2NL, CUEDC2, CUL7, CUL9, CXXC4, CYB5D1, CYB5R3, CYP17A1, CYP2D6, CYP51A1, CYREN, CYS1, DAD1, DAG1, DALRD3, DAND5, DBF4B, DBH, DCAF1, DCAF15, DCAKD, DCD, DCP2, DDC, DDX20, DDX47, DDX55, DENR, DESI1, DESI2, DGKA, DHPS, DHRS13, DHRS2, DHRS4, DHRS4L2, DHX30, DIABLO, DLG4, DLK2, DLX3, DLX4, DMRTA2, DNAAF19, DNAH1, DNAH10, DNAH2, DNAH6, DNAJB7, DNAJB8, DNAJC1, DNAJC10, DNAJC14, DNASE2, DNPH1, DOCK3, DOCK5, DOK7, DPYSL2, DRAM1, DRC5, DUSP16, DUSP19, DUSP3, DUSP5, DUSP7, DVL2, DYRK1A, DYRK2, DYRK4, E2F2, EBF2, EBLN1, ECHDC1, EDDM3A, EDDM3B, EEFSEC, EFCAB13, EFCAB5, EFNB3, EFS, EFTUD2, EGFR, EIF2AK3, EIF2B1, EIF4A1, EIF4B, EIF5A, ELAVL4, ELMOD3, ELOA, ELOVL3, ELP5, EMILIN3, EMP1, EP300, EPB41L4A, EPCAM, EPHA8, EPHB1, EPHB2, EPS15, ERAL1, ERBB3, ERCC6L2, ERG, ERVW-1, ESPL1, ESYT1, ETV4, ETV6, EXO5, FABP1, FAF1, FAM117A, FAM133B, FAM163B, FAM171A2, FAM180A, FAM187A, FAM193A, FAM221A, FAM222B, FAM234B, FAM25A, FANCC, FANCI, FARSA, FAS, FBP1, FBP2, FBXL15, FBXO11, FBXO39, FBXW12, FBXW9, FCN1, FCN2, FERRY3, FGF11, FGF23, FGF6, FIG4, FIGNL1, FKBP9, FLOT2, FMNL1, FNDC3A, FOXN1, FOXN2, FOXO3, FRZB, FSHR, FUCA1, FXR2, FZD2, G0S2, G6PC3, GABARAP, GADD45GIP1, GAL, GALE, GALNT8, GATA2, GATAD1, GBF1, GBGT1, GCDH, GDF11, GDF7, GDPGP1, GET3, GFAP, GGCX, GGTLC2, GIP, GIT1, GJC1, GJE1, GK5, GLCCI1, GLS2, GLT8D1, GLUD1, GLYCTK, GMNC, GMPPB, GNAI2, GNAT1, GNGT1, GNGT2, GNL3, GNLY, GNMT, GNPTAB, GNRH1, GNS, GOSR1, GOSR2, GPATCH8, GPNMB, GPR152, GPR19, GPR62, GPR84, GPRC5A, GPRC5D, GPS2, GPX1, GRB10, GRHL1, GRIN2B, GRIP1, GRK4, GRK7, GRM2, GRN, GSG1, GSTCD, GSTO1, GSTO2, GSTP1, GTF2A1L, GTF2H3, GTF3C5, GTPBP2, GTSF1, GUCY2D, HABP4, HAPLN3, HAUS3, HAUS4, HCAR1, HCAR2, HCAR3, HDAC5, HDDC2, HEBP1, HELB, HEPACAM2, HES7, HEXIM1, HEXIM2, HEY2, HEYL, HGFAC, HHAT, HIC2, HIGD1B, HINT3, HIP1R, HIVEP2, HLCS, HMGA2, HMGCL, HNRNPA1, HNRNPC, HNRNPR, HNRNPU, HOMEZ, HOOK2, HOXB1, HOXB13, HOXB2, HOXB3, HOXB4, HOXB5, HOXB6, HOXB7, HOXB8, HOXB9, HOXC10, HOXC11, HOXC12, HOXC13, HOXC4, HOXC5, HOXC6, HOXC8, HOXC9, HPCAL1, HPCAL4, HPS6, HROB, HS1BP3, HSD11B1, HSD17B3, HSD17B6, HSP90AB1, HTR1D, HTT, HYAL3, HYCC1, IAH1, ICA1, ID3, IDH2, IER2, IFNG, IFNLR1, IFRD2, IFT20, IGF1, IGF2BP1, IGF2BP3, IGFBP6, IGHMBP2, IGLL5, IHO1, IKZF1, IKZF4, IL1RAP, IL20RB, IL22, IL22RA1, IL23A, IL25, IL26, IL27RA, IL31, IL6, IMMT, IMPA2, IMPDH2, INA, INKA1, INKA2, INTS12, IP6K1, IP6K2, IQCF1, IQCF2, IQCF3, IQCF5, IQCF6, IQGAP1, IRAK3, IRF6, ISG20, ITGA2B, ITGA5, ITGA7, ITGB1BP1, ITGB3, ITGB7, ITIH1, ITIH3, ITIH4, ITPRID1, ITPRID2, ITPRIP, JPH4, JUNB, KANSL1, KAT7, KBTBD12, KBTBD2, KCMF1, KCNA1, KCNA5, KCNA6, KCNAB3, KCND3, KCNF1, KCNH1, KCNIP2, KCNJ15, KCNJ6, KCNK12, KCNQ4, KCTD11, KCTD9, KDM1A, KDM3A, KDM6B, KIAA0408, KIAA0753, KIF18B, KIF7, KLC4, KLF1, KLF11, KLHDC3, KLHDC8B, KLHL33, KLHL7, KLLN, KMT5A, KMT5B, KNTC1, KPNB1, KRABD2, KRCC1, KRIT1, KRT1, KRT18, KRT2, KRT3, KRT4, KRT5, KRT6A, KRT6B, KRT6C, KRT71, KRT72, KRT73, KRT74, KRT75, KRT76, KRT77, KRT78, KRT79, KRT8, KRT81, KRT82, KRT83, KRT84, KRT85, KRT86, L3MBTL2, LACRT, LACTBL1, LAMB2, LAMB3, LANCL2, LAPTM4A, LDAH, LDB1, LDLRAD4, LEMD3, LHCGR, LIPF, LIPJ, LIPK, LIPM, LIPN, LLPH, LOC102724197, LPIN3, LRIG2, LRP1, LRP10, LRP5, LRP6, LRPAP1, LRRC37A, LRRC37A2, LRRC43, LRRC73, LRRC74B, LRRD1, LSM12, LSM5, LSMEM2, LUZP1, LYAR, LYL1, LYN, LYPLA2, LZTR1, MACF1, MAD2L1BP, MAFB, MAGI3, MALSU1, MAN2B1, MANF, MANSC1, MAP3K12, MAP4, MAPK1, MAPT, MARF1, MAST1, MAT2A, MATN3, MC2R, MC5R, MCAT, MCC, MCHR1, MCM2, MDM2, MEA1, MED22, MED31, MEIOC, MEOX1, MESP1, MESP2, METTL17, MFGE8, MFSD2A, MGLL, MICAL1, MIMS1, MINPP1, MIOS, MIP, MISP3, MLLT10, MLXIP, MMP14, MMP19, MMRN2, MON1A, MORC3, MOS, MOV10, MPDU1, MPHOSPH9, MPP2, MPP3, MPV17L, MRGPRD, MRGPRF, MRI1, MRPL14, MRPL2, MRPL21, MRPL35, MRPL52, MRPS17, MRPS18A, MRTFB, MSANTD1, MSH2, MSH6, MSL2, MSRB3, MST1, MST1R, MTCL3, MTERF1, MTPN, MTRFR, MUSTN1, MXD4, MXI1, MYBPC1, MYCL, MYEOV, MYG1, MYH10, MYH11, MYH6, MYH7, MYL4, MYL6, MYL6B, MYMK, MYO18A, MYO1A, MYOM3, NAA38, NAB2, NABP2, NACA, NACC1, NAGA, NAGS, NANOS3, NCK1, NCKAP1, NCKAP1L, NCKIPSD, NCOA7, NCOR2, NDE1, NDEL1, NDRG2, NDUFA6, NDUFA9, NDUFAF3, NDUFS5, NDUFS8, NDUFV1, NEBL, NEK4, NEK8, NEMP1, NEURL1, NEURL4, NEUROD4, NFAM1, NFE2, NFE2L1, NFIX, NFKB2, NFKBIE, NFYC, NGDN, NGFR, NGRN, NICN1, NISCH, NLGN2, NMBR, NME6, NMT1, NOL10, NOLC1, NOMO1, NOP14, NPEPPS, NPFF, NPIPA1, NPIPA2, NPIPA3, NPIPA5, NPNT, NPY, NR2E1, NREP, NSF, NSRP1, NT5C1A, NT5C2, NT5C3A, NT5DC2, NTAN1, NUDT8, NUFIP2, NUP107, NUP205, NUP35, NUP37, NUP42, NUTM2A, NUTM2D, NXPH1, NXPH3, OBP2B, ODC1, ODF4, OGA, OGFOD2, OR10A7, OR10P1, OR11G2, OR11H4, OR11H6, OR2AP1, OR4K1, OR4K13, OR4K14, OR4K15, OR4K17, OR4K2, OR4K5, OR4L1, OR4M1, OR4N2, OR4N5, OR4Q3, OR5AU1, OR6C1, OR6C2, OR6C3, OR6C4, OR6C6, OR6C65, OR6C68, OR6C70, OR6C74, OR6C75, OR6C76, OR6J1, OR6S1, OR9K2, ORMDL2, OSBPL9, OSGEP, OSR1, OSTM1, OSTN, OTOGL, OTOP1, OVGP1, OXA1L, OXCT2, P2RX6, P3H2, P4HTM, PA2G4, PABPC4, PABPN1, PACSIN2, PAH, PALM3, PAN2, PAPSS2, PAQR9, PARN, PARP11, PARP2, PARP3, PARPBP, PAWR, PBRM1, PCBP2, PCBP4, PCCB, PCGF6, PCOLCE2, PDCD11, PDCD4, PDE1A, PDE1B, PDE1C, PDIA6, PDXDC1, PENK, PER1, PEX1, PEX11A, PEX39, PEX6, PFAS, PFDN5, PFKFB4, PHB1, PHETA2, PHF12, PHF23, PHF5A, PHF7, PHOSPHO1, PI4KA, PIGP, PIGS, PIP4K2A, PIP4P1, PIPOX, PITHD1, PITPNM1, PITPNM2, PITPNM3, PITX3, PLA2G10, PLAG1, PLCD3, PLCG1, PLD5, PLEKHM1, PLGLB2, PLIN1, PLS1, PLXNA1, PLXNB1, PMCH, PMEL, PMM1, PNMA2, PNP, PNRC2, POC1A, PODNL1, PODXL2, POLDIP2, POLDIP3, POLG, POLH, POLN, POLR1A, POLR1C, POLR2A, POLR3H, POTEM, PPA2, PPIE, PPIL2, PPIL6, PPM1F, PPM1J, PPM1M, PPP1R12A, PPP1R17, PPP1R1A, PPP1R1C, PPP1R21, PPP1R3E, PPP2R2A, PPP2R3A, PPP2R5D, PPP6R3, PPRC1, PPT1, PPY, PRAC1, PRAME, PRDX2, PRELID3A, PRIM1, PRKACA, PRKAR2A, PRKCD, PRMT5, PRMT8, PROCA1, PRR13, PRR23E, PSD, PSMB11, PSMB5, PSMG2, PTCD3, PTCH1, PTCRA, PTEN, PTGES3, PTK2B, PTK7, PTPN2, PTPRK, PTPRQ, PTPRT, PUM2, PXYLP1, PYDC2, PYM1, PYY, QRICH1, RAB34, RAB5B, RAB7A, RAD23A, RAD51AP1, RAD54L2, RALGDS, RANGAP1, RANGRF, RAP1A, RAP1B, RARG, RASA2, RASSF3, RBM15B, RBM20, RBM23, RBM48, RBM5, RBM6, RBMS2, RBX1, RCOR3, RDH16, RDH5, REEP1, REEP5, REM2, RETSAT, REXO4, RFLNA, RFT1, RFX1, RGPD2, RGS12, RHBDL2, RHCG, RHOA, RHOB, RHOC, RILPL1, RILPL2, RIMBP3B, RIMBP3C, RIMS3, RIPPLY3, RLBP1, RLF, RLN3, RNASE1, RNASE10, RNASE11, RNASE12, RNASE13, RNASE2, RNASE3, RNASE4, RNASE6, RNASE7, RNASE8, RNASE9, RNASEH2A, RNASEK, RNF11, RNF123, RNF146, RNF181, RNF212B, RNF217, RNF222, RNF4, RNF41, RNF7, RNLS, RNMT, RP9, RPA3, RPEL1, RPGRIP1, RPIA, RPL11, RPL23A, RPL26, RPL29, RPL41, RPL7A, RPL7L1, RPN1, RPRML, RPS20, RPS26, RRM2, RRN3, RRP36, RRP7A, RRP9, RSKR, RSPH9, RSPO3, RSRC2, RTBDN, RUNDC3A, RUVBL1, RXRA, SAMD1, SAMD9, SAMD9L, SARDH, SARM1, SARNP, SAT2, SAXO6, SBNO1, SCML4, SCUBE1, SDC1, SDCCAG8, SDF2, SDF2L1, SDR16C5, SDR9C7, SEC61A1, SEC61G, SEC63, SEH1L, SEMA3F, SEMA3G, SEMA4B, SENP3, SERHL2, SERPIND1, SERTAD4, SESN1, SEZ6, SFMBT1, SFR1, SFTPB, SFXN2, SH2D6, SH3BP2, SH3PXD2A, SHBG, SHISA5, SHISA8, SHLD2, SHOC2, SIM2, SKAP1, SKIDA1, SLC13A2, SLC13A4, SLC13A5, SLC16A1, SLC16A11, SLC16A13, SLC22A17, SLC22A7, SLC25A17, SLC25A20, SLC25A35, SLC25A36, SLC25A39, SLC26A6, SLC29A1, SLC2A4, SLC2A6, SLC35B1, SLC35B2, SLC35D2, SLC35E3, SLC35G2, SLC35G6, SLC39A2, SLC39A5, SLC46A1, SLC4A1, SLC5A8, SLC61A1, SLC68A1, SLC6A4, SLC71A2, SLC75A1, SLC7A4, SLC7A7, SLC7A8, SLC9A9, SLK, SMAP2, SMARCC1, SMARCC2, SMC3, SMDT1, SMNDC1, SMPD2, SMUG1, SMYD1, SNAP29, SNCG, SNF8, SNRNP35, SNU13, SNX11, SNX3, SOAT2, SOBP, SOST, SOX14, SOX15, SP1, SP7, SPAG5, SPAG6, SPATA32, SPATS1, SPCS1, SPDYE4, SPEM1, SPEM2, SPIC, SPINK8, SPIRE1, SPMIP3, SPMIP7, SPMIP9, SPOP, SPPL2C, SPRY2, SPRYD3, SPRYD4, SPSB4, SREBF2, SRF, SRP19, SRSF10, SSH2, ST13, ST3GAL5, ST7L, STAB1, STAG1, STAMBPL1, STAT2, STAT6, STEAP1B, STH, STIMATE, STIMATE-MUSTN1, STK31, STKLD1, STMN4, STMP1, STN1, STON1, STON1-GTF2A1L, STPG4, STRA8, STX10, SUCLG1, SUFU, SUOX, SUPT16H, SUPT3H, SUPT6H, SURF1, SURF2, SURF4, SURF6, SYCE2, SYCP3, SYT1, SYT14, TAC3, TAC4, TAF1B, TAF5, TAFA3, TAOK1, TARBP2, TBC1D30, TBCK, TBK1, TBKBP1, TBX10, TBX21, TCEA3, TCF20, TCF7L1, TCIRG1, TCTA, TCTN2, TDRD15, TEF, TEKT1, TEP1, TESMIN, TESPA1, TET2, TEX264, TEX46, TFDP2, TGOLN2, TGS1, THAP7, THEMIS, THNSL2, THTPA, TICRR, TIGAR, TIMELESS, TJAP1, TLCD1, TLR9, TMA7, TMBIM4, TMCO2, TMED2, TMEM101, TMEM102, TMEM107, TMEM128, TMEM134, TMEM140, TMEM150A, TMEM151B, TMEM207, TMEM253, TMEM256, TMEM63B, TMEM68, TMEM88, TMEM89, TMEM95, TMIGD1, TMSB10, TMT1B, TMUB2, TNFAIP1, TNFRSF13C, TNFSF12, TNFSF12-TNFSF13, TNFSF13, TNIP2, TNK1, TNNC1, TNPO2, TNS2, TOB2, TOMM7, TOP1, TOP3B, TP53, TP53I13, TP63, TPCN2, TPD52L1, TPPP2, TPRA1, TRA2A, TRABD2A, TRAF3IP3, TRAF4, TRAF5, TRAIP, TRAPPC1, TREX1, TRIM35, TRIM8, TRIR, TRIT1, TRMT1, TRMT11, TRPC1, TSPAN9, TSPO, TSSK1B, TTBK1, TTC3, TTC32, TTC39A, TTC5, TTC7A, TTLL1, TTLL12, TTLL13, TTLL6, TUBB6, TWF2, TXNDC17, TXNRD3, U2SURP, UBA7, UBE2L3, UBE2Z, UBTF, UCN2, UMAD1, UNC119, UNC93B1, UQCC5, UQCRC1, USP19, USP39, USP4, UTP20, UTP25, UTS2B, VAMP2, VAMP5, VAMP8, VAV2, VEGFA, VMA12, VOPP1, VPREB1, VPS26C, VPS33A, VPS37B, VPS50, VSTM2A, VTA1, VTN, VWC2, WASHC3, WBP1L, WBP2NL, WDR35, WDR5, WDR6, WDR77, WDR82, WDR83, WDR83OS, WDR91, WDR93, WIF1, WNT2B, WNT3, WNT4, WNT9B, WRAP53, XAF1, XKR4, XPNPEP1, XPNPEP3, XPO5, XPOT, XRCC6, XRN1, YBX2, YDJC, YIPF3, YJU2B, YPEL1, YTHDC2, YWHAQ, ZBTB18, ZBTB24, ZBTB38, ZBTB39, ZBTB4, ZBTB40, ZC3H10, ZC3H7B, ZCCHC8, ZFHX2, ZFP69, ZFP69B, ZFYVE28, ZHX3, ZMPSTE24, ZNF136, ZNF20, ZNF219, ZNF280A, ZNF280B, ZNF318, ZNF367, ZNF385A, ZNF433, ZNF436, ZNF439, ZNF44, ZNF440, ZNF441, ZNF442, ZNF443, ZNF490, ZNF491, ZNF519, ZNF563, ZNF564, ZNF589, ZNF625, ZNF652, ZNF664, ZNF684, ZNF69, ZNF700, ZNF709, ZNF710, ZNF713, ZNF740, ZNF763, ZNF774, ZNF791, ZNF799, ZNF823, ZNF844, ZNF878, ZPBP, ZSWIM4
Column: mmc12.xlsx-Sheet1-Unnamed_9

Genes (64): ADK, AKT3, AMER1, ASXL2, BRWD3, CACNA1E, CCND2, CHD1, CHD3, CHD4, CHD8, CUL4B, DIS3L2, DVL1, DVL3, EED, EXT2, EZH2, FGFR3, FOXP1, GFAP, GPC3, HDAC6, HEPACAM, HERC1, HEXB, HRAS, KPTN, MITF, MLC1, MTOR, NF1, NFIA, NFIB, NFIX, NONO, NRAS, NSD1, PAK1, PHF6, PIK3R2, PPP1CB, PPP2CA, PPP2R5D, PTCH1, PTCH2, PTEN, RAC1, RAF1, RIN2, RNF125, SETD2, SHANK3, SHOC2, SOS1, SPRED1, STRADA, SUFU, TBC1D7, TBCK, TCF20, TCIRG1, ZBTB20, ZNF469
Column: mmc13.xlsx-Sheet1-Unnamed_1

Genes (354): AAAS, AARS1, ACE, ACTG1, ACTL6B, ADAT3, AGTPBP1, AIMP2, ALDH6A1, ALG1, ALG12, ALG3, ALG9, AMPD2, ANKLE2, AP3B2, AP4B1, AP4E1, AP4M1, ARCN1, ARFGEF2, ARNT2, ARX, ASNS, ASPM, ASXL1, ATP5F1A, ATP6V0A2, ATP6V1A, ATR, ATRX, BCAP31, BCL11A, BRCA1, BRF1, BUB1B, C2CD3, CACNA1B, CASK, CCDC47, CCDC88A, CDC45, CDK5RAP2, CDK6, CDKL5, CDT1, CENPE, CENPF, CEP135, CEP152, CEP63, CHAMP1, CHKB, CHMP1A, CIT, CKAP2L, CLP1, CLPB, CLPP, CNOT1, CNTNAP1, COG1, COG6, COG7, COL4A1, COPB2, CPAP, CREBBP, CRIPT, CSNK2A1, CTCF, CTNNA2, CTNNB1, CTU2, CYB5R3, CYFIP2, DCPS, DDX11, DDX3X, DEGS1, DENND5A, DHCR7, DIAPH1, DKC1, DLD, DNA2, DNAJC21, DNM1L, DOCK6, DONSON, DPAGT1, DPM1, DPM2, DPP6, DYNC1H1, DYNC1I2, DYRK1A, EBF3, EDC3, EFL1, EFTUD2, EHMT1, EIF2S3, EMC1, EMG1, ENTPD1, EP300, EPG5, ERCC5, ERCC6, ERCC8, ESCO2, EXOSC3, FAM111A, FAM20C, FANCI, FAR1, FBXL4, FKRP, FOXG1, FRMD4A, FTO, G6PC3, GABRB2, GEMIN4, GFM2, GLYCTK, GRIN2B, GTF2E2, GTPBP2, HAAO, HACE1, HCN1, HDAC8, HNRNPH2, HUWE1, IARS1, IFIH1, INPP5K, IQSEC2, ITPA, KAT6A, KAT6B, KATNB1, KCNA4, KCNT1, KCTD7, KDM5C, KIF11, KIF14, KIF1A, KIF1C, KIF2A, KIF5C, KIFBP, KMT2E, KNL1, L1CAM, LAGE3, LIAS, LIG4, LINS1, MAB21L1, MBD5, MCPH1, MECP2, MED17, MEIS2, MFF, MFSD2A, MICOS13, MPLKIP, MRPS34, MTFMT, MTHFS, MYCN, NACC1, NALCN, NANS, NBN, NCAPD3, NCAPG2, NDE1, NDUFV2, NEXMIF, NGLY1, NHEJ1, NIN, NSDHL, NSMCE2, NSUN2, NUP107, NUP214, NUP37, OCLN, OGT, ORC1, ORC4, OSGEP, OTUD6B, PAK3, PALB2, PARN, PARS2, PCDH12, PCGF2, PCLO, PCNT, PDHA1, PDHX, PHC1, PHGDH, PIGY, PLAA, PLEKHG2, PLPBP, PNKP, POGZ, POLA1, POLG, POMT2, PPP1R15B, PPP2CA, PPT1, PQBP1, PRKD1, PRMT7, PRUNE1, PTDSS1, PTRH2, PUF60, PUS1, PUS3, PUS7, PYCR1, PYCR2, RAB11B, RAB18, RAB3GAP1, RAB3GAP2, RAC1, RAD21, RARS2, RBM28, RBPJ, RHOBTB2, RIT1, RLIM, RNASEH2B, RNASET2, RNF113A, RNF13, RPL10, RPS23, RSPRY1, RTEL1, RTTN, SASS6, SBF1, SEPSECS, SHH, SIN3A, SIX3, SLC12A6, SLC1A4, SLC25A19, SLC2A1, SLC35A3, SLC35C1, SLC6A8, SLC9A6, SMARCA2, SMARCA4, SMARCB1, SMC1A, SMG9, SNRPB, SOX11, SOX4, SP110, SPART, SPTAN1, SRCAP, SSR4, STAG2, STAMBP, STIL, STT3A, SYNGAP1, TAF1, TAF13, TAF2, TBC1D23, TBCD, TBL1XR1, TCF4, TELO2, THOC2, THOC6, TINF2, TLK2, TMEM70, TMTC3, TOE1, TOP3A, TP53, TP53RK, TPRKB, TRAIP, TRAPPC14, TRAPPC9, TREX1, TRIO, TRIP13, TRMT1, TRMT10A, TRRAP, TSEN15, TSEN2, TSEN54, TTI2, TUBA1A, TUBB, TUBB2B, TUBGCP4, TUBGCP6, UBE3A, UBE3B, UFC1, UNC80, USP18, VARS1, VLDLR, VPS11, VPS13B, VPS13D, VPS53, VRK1, WDFY3, WDR4, WDR45B, WDR62, WDR73, WWOX, XRCC4, XYLT1, YME1L1, ZBTB11, ZBTB18, ZC4H2, ZEB2, ZNF335, ZNHIT3, ZSWIM6
Column: mmc14.xlsx-Sheet1-Unnamed_2

Paper: PMC11148644 (part 2 of 2)
